Paper: PMC5085182
Gene lists read by software from the paper's tables and supplementary files (Rummagene). Names were converted to human gene symbols, whatever the organism studied; row order is not kept.

Column: oncotarget-07-34643-s004.xlsx-Sheet1-LCP3
Caption: and 120 LCP genes, named as LCP3, are positioned in both LCP1 and LCP2 (**Table S3**)
Genes (120): FXYD3, HID1, S100A14, KRT19, IGFBP5, GSC, MAP3K1, CAMK2B, TBX3, PTGER3, NEBL, ACKR3, FGFR3, CYP4F11, CLDN7, BSPRY, ENPP5, TOM1L1, LAMA3, SLC4A7, PLS1, TBC1D9, STC1, TLR3, PHLDB2, MSX2, ELMO3, NUDT13, WWC1, ARSD, MAL2, CDC50B, SPAG1, WDR19, TCEA2, ITGA2, EGF, SSH3, STARD13, STK16, NUP62CL, LYST, ZHX2, PLXNB1, MMP10, RHOBTB3, SORL1, GRHL2, LRRC1, SPINT2, NIBAN1, ALOX15B, GALNT5, TPD52, LIFR, SCNN1A, POLK, AHNAK, PBX1, LAMA5, CREB3L1, OVOL2, FGFR1, TSHZ1, ERBB2, MAP7, IL6ST, ZBTB38, RHOD, MTUS1, SERPINA3, GLS2, SMAD3, VAMP8, PATJ, ITGB5, KRT8, SERINC2, OCLN, JUP, MARVELD2, PRSS8, CELSR2, LEF1, EPB41L5, TRPS1, MTA3, CDS1, ESR1, NT5DC1, TMEM125, USP33, MPP7, HOOK1, SERPINB1, AP1M2, SELENBP1, FLOT1, HNMT, NAV3, ERBB3, ICA1, FRY, IFITM1, SPDEF, EPHX1, SERPINA1, RAB25, SPINT1, PROM2, AKT1, SRCAP, KCNMA1, MB, DDR1, CITED2, CELSR1, THBS1, RUNX1, TSC22D3

Column: oncotarget-07-34643-s005.xlsx-Sheet1-HCC3
Caption: and named them HCC1/LCC1 (Figure 6A) and HCC2/LCC2 (Figure 6B), respectively. 294 genes (HCC3, **Table S4**)
Genes (293): DPYSL3, COL6A3, CDH11, MYL9, RP2, TLN1, MSRB3, PDGFRA, TMEM119, TMEM158, GAS1, C1S, SFRP4, FADS1, DEPP1, LRRC8C, ANKH, PARVA, TFPI, FGF1, LBH, MDFIC, SERPINE2, COL6A1, ADAM12, IGF2BP3, ANTXR1, SPOCK1, COL5A2, PTN, PLEKHO1, RECK, CCN2, CALD1, SOD2, ICAM1, MEIS2, FOXD1, TMEM47, DNAJB4, TRAM2, WNT5B, PMP22, NEXN, CFL2, PDGFC, UPP1, ATP2B4, ASPN, CIP2A, BGN, TWIST1, IGFBP7, LMOD1, AKAP12, ELL2, PMAIP1, MMP1, AP1S2, HBEGF, MMP19, ADAM19, NAV3, POSTN, MN1, CXCL2, ANK2, ENPP2, PLAU, NUAK1, SFRP1, SOAT1, CCDC80, BIN1, DKK3, MMP14, GBP1, GLRX, SACS, ETV5, ANTXR2, PNMA2, ROR1, TNFRSF11B, GJA1, ACTN1, SERPINE1, CYBRD1, RASSF8, MSN, ISLR, NID2, PRKCA, CAVIN3, LUM, RHOJ, ECM2, SRPX2, SYT11, ITGA5, CAV2, DCN, CTHRC1, RGS2, CSPG4, FGF2, DCBLD2, CMTM3, IL32, FBN1, WNT5A, STEAP1, TAGLN, GLS, NXN, FGFR1, LOX, CDH2, DST, COL8A2, TGFB1, TNS1, COL4A1, RAI14, SAMD9, MAP1B, MYLK, COL1A1, FNDC1, ABI3BP, SLIT2, PCDH7, MMP2, TNFAIP3, TGM2, DLC1, FZD7, SYNE1, POLK, TCF4, PTGFR, CLDN11, CCDC82, GSDME, TIMP3, SEMA3A, IL1B, ECHDC1, SPDL1, FAP, TNFAIP6, COL5A1, ANP32E, EMP3, TIMP2, FOXC2, RGS4, ADM, HMGA2, TGFB1I1, PDLIM2, SMAD3, MME, THY1, NRP2, CLDND1, ZBTB38, EDIL3, BMAL2, ACTA2, PHLDB2, GEM, NRG1, FN1, COL4A2, PLAUR, BCAT1, RFLNB, CD99L2, IL11, LAMA4, CXCL8, F2R, LYN, IL7R, KCTD12, TMEM45A, ANXA1, ECM1, OSTM1, COL15A1, EDNRA, VIM, IRAG1, FXYD5, MFAP5, LOXL2, QKI, IL6ST, KLHL5, SEMA5A, E2F7, GLIPR1, ILK, BNC2, NT5E, PCOLCE2, INHBA, MFAP4, SIRPA, IFI16, TIMP1, SRPX, CDC42EP3, PTGS2, ABCC4, PAM, CNN1, ABCA1, PLAT, C1R, FLNA, HS3ST3A1, TGFBR3, FHL1, PRNP, JAM3, PTX3, CLIC4, HSPB6, GALNT5, ARSJ, RGL1, ADAMTS2, CTNNAL1, FST, MICAL2, TUBB6, PRRX1, PDGFRB, CD248, DAB2, MARCKS, IMPA1, TFPI2, TNC, LOXL1, TWIST2, COL10A1, CD44, LTBP2, CAV1, IFIT1, FTL, HRH1, CHST2, BASP1, SH2B3, DDR2, FSTL1, IL6, SLC4A7, RCBTB2, S100A3, FLRT2, IGFBP3, IFIT2, DPYD, COL3A1, AXL, COL1A2, TPM2, ADGRF5, UBLCP1, ANGPTL2, THBS1, NRP1, SPARC, GNAI1, MYO10, THBS2, SYNPO2, FOSL1, SNAI2, ETS1, HAS2, LRRC15, ATP10D, CHN1, SYDE1, TSHZ3, BMP1, GPX7

Column: oncotarget-07-34643-s002.xlsx-Sheet1-1085_EMT_signature_genes
Caption: EMT process that we described earlier [14]. Our selection of 1085 EMT signature genes (**Table S1**)
Genes (1077): CSF2, KLK5, IMPA1, ENAH, MAGED1, BAMBI, MEIS2, CAV1, GSTM3, P3H2, EOMES, COPZ2, P2RY2, ANP32E, AEBP1, GATA3, CDH1, LIFR, IFI44, PBX1, MYLK, EML1, FOXA1, S100A4, GRHL2, TP63, KRT15, LEPR, TMC4, DSG2, ZCCHC24, DSG3, SLIT2, AP1S2, COL3A1, IL1A, SDC2, LRRC15, TSPAN2, FRMD4A, PDLIM2, TMEFF1, IL1RAP, DSP, SOCS2, IL32, HGF, GBP1, SSBP2, COL4A2, TMT1A, ETV1, FGF1, CAVIN3, MYH11, TJP3, HDAC9, GULP1, CYP26B1, RET, FXYD6, NCF2, COL8A2, ITGA7, SH3BGRL, PARVA, UPP1, UCHL1, PBK, CTSZ, SPAG1, RAP1A, NECTIN2, FGFBP1, SYTL2, FABP4, HSD17B2, PRR5, XBP1, FSIP1, SACS, FRY, TACSTD2, KRT7, WNT3A, DCBLD2, SPSB1, NDRG1, ETS1, XXYLT1, ATP8B2, ZEB1, CELSR1, SPOCK1, FILIP1L, IVL, RHOJ, SRC, COBL, GPM6B, CAMK4, STAT5A, PAM, ECM1, TPM2, PKP3, CLDN1, TPM1, ENPP1, COL17A1, KLK11, LMCD1, DPH3, NKX2-3, HMGA2, ANTXR1, SSPN, PAG1, AGPAT5, HRH1, AKR1C1, ITGB4, THY1, ALDH1A3, CDC50B, COBLL1, FAT2, SLCO2B1, ADAMTS2, SMAD7, CYP1B1, CPM, MFAP5, ASPN, CTNNAL1, TMEM47, VCAN, TSPAN15, PRXL2A, NOTCH4, ADH1B, EGFR, UBLCP1, SLC2A9, GSC, OLFML2A, FERMT1, C1S, L2HGDH, PTHLH, ADM, NAT1, TAGLN, IFI6, GNAI1, SOCS3, RAB25, VWF, E2F7, COL6A1, MAP7, STC2, CEBPA, FHL1, MYO5B, NMU, CYP27B1, GAL, NEXN, DUSP1, CLDN7, VAMP8, ACSL4, ENPP2, SMPDL3B, RHBDF2, MMP9, AIF1L, CARD6, MOXD1, IGFBP4, RBPMS, WNT5A, TFPI, MISP, SMAD3, GGCT, RASSF6, WWC1, PRKCA, RAD18, PTGFR, FGFR1, COL12A1, TNS3, SNAI2, SERPINB7, NOG, ARSD, PUM3, EP300, ITGA10, GADD45B, FLRT2, EDNRA, FPR1, KRT16, JUP, GLRX, PDGFRB, PCDH7, DES, TC2N, FABP5, KRT6B, TBX3, SERPINE1, IGSF3, SERINC2, CEBPD, MTARC1, BNC2, SLC4A7, CHN1, ANK2, CST6, ABCA1, DACH1, THBS2, DNMT3A, ADAM19, ATCAY, NRP1, PRSS23, FZD7, MDFIC, GJA1, ADARB1, ANLN, RP2, MFAP4, NDN, IL6, EREG, ELF4, FRZB, IQGAP2, ACTN1, PRICKLE1, BSPRY, PLS1, KRT6A, WNT11, MAFB, ADGRF5, ARHGAP26, PCOLCE, KLC3, GLDC, CXCL8, VEGFA, CXCL16, CAMK2B, CCNE2, LYN, RHOD, AREG, PLXNB1, MST1R, ADORA2B, TMEM45A, SHROOM3, RND3, PIK3R3, HTRA1, LSR, PDK4, CHST11, PTGER2, MPZL3, CYBRD1, TNFAIP3, HOOK1, NAV3, EPHA4, PLCB4, MYO5C, PTX3, CASP1, RASSF8, TGFB3, PPM1L, KRT14, NT5E, PDGFRA, PTGS2, PDGFRL, CXCL2, PLS3, SRPX2, TNS1, CREB3L1, TFPI2, TSPAN1, CXADR, HNMT, SYNC, IL1R1, TGFB1, FADS1, TCF3, CAV2, COL15A1, TRAM2, TMEM45B, GPNMB, SMC5, VAV3, PRSS22, DDR1, ANXA3, SLC27A2, IRF6, PTGER3, WDR47, SRGN, SPON1, F11R, C1orf116, PLEKHF2, SYNM, VIM, ALDH6A1, SNX10, THBS1, NID2, S100A3, KIF21A, IFI16, SULT1B1, SERPINH1, COL5A2, IGFBP5, SOD2, GPRASP2, CEACAM6, SCML1, CTHRC1, NUP62CL, KCNK1, TJP1, LLGL2, ELMO3, TSHZ3, SLC29A2, SPRR1A, SRCAP, EXPH5, PCOLCE2, SYDE1, MAP1B, STAP2, MN1, PREX1, COL10A1, ZBTB4, CCDC88A, PHLDB2, MMP10, MTA3, SETBP1, SCEL, RECK, PTTG1, LACTB, PDZRN3, CBR3, PRNP, TMEM119, DAB2, ADGRF1, TTK, NUDT13, KRT18, S100A2, PAPSS2, ESRP2, TMPRSS4, IRAG1, HNF4A, SERPINB1, DKK3, ICAM1, OCLN, PI3, CA9, MFAP2, NRP2, CLDN3, SLC39A8, IFIT2, DNAAF9, ERBB3, MYB, PRUNE2, NRG1, TBX2, IL1R2, ANKRD22, LAMA5, RGL1, CTSK, CYP4X1, SFRP2, SEMA3A, COLEC12, PTGER4, DUSP10, LNX2, LGALS1, ABCA12, PCSK1, RCAN1, TXNIP, BMAL2, EDN1, PMAIP1, CSRP1, MEIS1, AGR2, DLC1, FNDC1, KRTCAP3, SCNN1A, CD93, GLS, GPRC5A, LCN2, DAPK1, BGN, CAMK2N1, KCNJ15, COL14A1, CXCL12, NUAK1, KRT81, MYL9, SERPINF1, NRCAM, PLN, IGSF9, PRRX1, ZBED2, KRT13, LAMC2, DDR2, TRIM29, CPXM2, CDH3, LAMA4, COMMD8, KLK7, CCDC92, PDGFC, ICA1, PATJ, C7, SHTN1, NHERF1, KRT5, PERP, BCAT1, TSPAN13, COL8A1, SYT11, ISLR, DKK4, MSLN, ABCC4, EYA1, MMP7, ABLIM1, PLA2G4A, BOC, GORAB, SEMA5A, CLDND1, ESRP1, CIP2A, EPB41L3, ALOX15B, PRKCH, IGFBP3, SOAT1, EPB41L5, SRPX, IGF2BP3, MAF, LTBP2, BIRC3, ITGB1, STK16, HID1, NECTIN3, DVL2, ZFP62, NOL8, CDH2, DPYD, MSRB3, IL6ST, SPRR1B, SRSF12, USP33, INPP4B, FST, NEFM, ARSJ, RCAN2, SFRP4, ITIH5, THRSP, GSN, CCND2, IFI44L, AP1M2, EFNA1, HOPX, GCA, ST6GALNAC5, LIX1L, ACOX2, DNAJB4, S100A7, SLC7A5, ABCC3, A2M, ANGPTL2, ALCAM, FBN1, FOSL1, CTNNBIP1, COL1A2, GFPT2, SMARCA1, FZD3, AOC3, EPB41L4B, CDC42EP3, ZNF165, IL1B, MMP1, JAG1, RB1CC1, JAM3, KANK2, GSDME, C3, ABI3BP, FGFR3, STC1, CD83, APOBEC3B, TPD52L1, PLAGL1, PPP1R9A, IGF1, MICAL2, SPDL1, MPP7, VCAM1, LSS, MYBL1, SH3YL1, HSPB6, EPCAM, GPX3, HS3ST1, MYH10, GNG11, HAS2, ARID5B, PRR15L, CREB3L4, MITF, PLAT, TIMP1, POLR3G, FN1, LATS2, DNER, SORL1, SH2B3, TNFRSF12A, ERBB2, SFN, CA12, ZHX2, MMP2, FSTL1, PRDM1, FAP, CNN3, MSN, ABAT, ANKH, GAS1, MAGEH1, TMEM158, OCA2, PPL, HCAR1, EPHX1, KLHL5, TIMP3, RBBP8NL, ENOX1, MAGED2, CHRDL1, TCEA2, YBX3, S100A14, RTEL1, HAPLN1, ZBTB38, GJB3, BIK, OSTM1, PDP1, SAMD9, DAZL, KCNMA1, CYP4F11, ARHGEF5, IL4R, JAM2, ECHDC1, ACTA2, CXCL3, SPINT2, MAPK8, COL4A1, DEPP1, NODAL, HS3ST3A1, NAP1L3, FGFR2, MAN1C1, LEF1, PPM1D, CENPW, FLRT3, BDKRB2, CITED2, MGP, CSPG4, GABRA5, SYNE2, FADS2, AKT1, DSE, POSTN, IL7R, KLK8, SHH, EVPL, ELF5, AKAP12, ZNF532, SCCPDH, SYNE1, TUBA1A, CHST2, IL1RN, ETV5, FOXC1, BMP2, NR2F1, AMOTL1, LBH, CTNNB1, ITGA5, ID2, ZNF521, CKMT1A, KCTD12, FXYD3, DVL3, VTN, NPR3, LAMA3, DST, E2F5, PRELP, SH2D3A, ANO1, KIZ, SOX10, GPD1L, CIBAR1, CLSPN, CD99L2, COL11A1, EMP1, TUBB6, SPP1, RUNX1, ARL4A, TLN1, RNF128, FLNA, SULF1, AHNAK, EPAS1, LAD1, LOXL1, ZFPM2, TPD52, NECTIN4, MB, NID1, COL6A3, OAS1, NT5DC1, ECM2, DCN, SPINT1, STAC, SNCA, DVL1, SERPINB13, PLAUR, DPT, WFDC1, MGLL, CYB5R2, PLPP3, GREM1, GSK3B, TNFRSF21, HMOX1, SIRPA, CLDN11, ADGRL4, SLC44A2, ST6GALNAC2, MYH14, PLEKHO1, COL5A1, ZMYM1, MTUS1, ADTRP, FMOD, BASP1, TMEM40, RHOBTB3, LTBP1, TNFRSF11B, PROM2, DKK1, CMTM3, BMP7, SLC6A8, FBLN5, RAP1B, MME, KIAA0040, PDE4DIP, MREG, CGAS, ITGB5, CASQ2, GEM, DKK2, FOSB, FTL, TWIST1, SLC22A4, EDIL3, NFE2L3, NME5, HIF1A, ATP10D, NAIP, TGM2, TNC, CCN2, WDR19, PMP22, CEP170, SDC1, TBC1D9, SMAD2, WNT5B, PRRG4, CNN1, LOX, TM4SF1, ARHGAP25, TSC22D3, SLPI, CRIP2, HBEGF, ATP2B4, YBX1, ITGA2, CCPG1, ADRB2, TMEM125, MYC, RLN2, PLEK2, IGSF5, GALNT3, DSC1, ELL2, OVOL2, VSNL1, ADIRF, TLR3, MAP7D3, S100A8, LAMB3, JAG2, SOX9, DSG1, MAB21L2, LUM, PEG10, DSC2, FOXC2, FZD1, VPS13A, SLFN11, DPYSL3, MLPH, MPEG1, NREP, GALNT5, MMP14, SERPINB2, STAT3, FGF2, SAPCD2, CCDC82, RAI14, MEDAG, RCBTB2, ZEB2, ACTG2, POLK, CDS1, ANXA9, KDF1, IL11, CALD1, IFIT1, CTSV, RPS6KA1, TNFAIP6, CDH11, SNAI3, CDKN2C, LIMK2, EHF, SERPINE2, PRR16, NOTCH2, DUSP6, MARCKS, ELL3, GLT8D2, FBXO32, GLS2, IL18, XYLT1, SLC6A15, CD44, VIP, CDH19, IHH, ATP12A, ANXA1, AXL, ACKR3, KRT19, ZBTB10, BMP1, TGFB1I1, IGFBP7, CELSR2, SYK, XDH, MYO10, CLDN4, EPHA1, PRSS8, NEBL, GNAL, HPGD, RNASE4, DNALI1, LYST, MSX2, TRPS1, GRHL1, EFNB2, NFYB, SNAI1, RGS5, KRT8, SUSD5, AOPEP, RAC1, PNMA2, MAL2, ST14, ENPP5, SPRR2D, DSC3, STEAP1, SPDEF, ESR1, STRIP2, IFITM1, SEPTIN6, S100P, FLOT1, CD248, KDELR3, MAN1A1, APOD, MUC1, PALMD, CLIC4, NOTCH1, NOTCH3, ITGAV, IRX4, AZGP1, SELENBP1, SAA2, EPHB2, LAMB1, NEDD9, INHBA, CNTN1, MBP, ITGB3, ANGPTL4, PPARG, SNED1, THBD, HS3ST2, ARTN, ROR1, PTK2, PTGES, ADAM12, PTP4A1, KRT17, AR, MPZL2, CFL2, RAPGEF5, MARVELD2, SPRY1, SRD5A1, LRRC1, PALLD, ANTXR2, TGFBR3, ENTPD1, S100A9, OLFML3, ANXA6, PKP2, SERPING1, RGMA, MMP19, FOXD1, IGFBP2, GPX7, AKR1C3, CXCL1, SORBS1, NXN, CILP, OSR2, TRIM28, VGLL1, SERPINA1, COL1A1, INSIG1, EPN3, MALL, S100B, CEBPB, TSHZ1, SAA1, GUCY1A1, QKI, SPARC, MAPK13, SERPINA3, POT1, F2R, IL36G, KLK10, CRABP2, NECTIN1, ITGB6, COL9A1, TGFA, FOXL2, RGS4, CCL2, GCLC, SSH3, FXYD5, PLAU, RAB31, PTPN3, TCF4, TIMP2, CA2, FBLN1, HMGA1, YBX2, STARD13, EFNB1, CCL20, EMP3, FERMT2, KLF9, GLYR1, GALNT10, EGF, IFI30, LOXL2, GNB5, TTC27, ELF3, DHRS2, LMOD1, BIN1, MTSS1, LRRC8C, EFEMP1, MXRA5, SFRP1, RGS2, ANK3, MMP3, UGDH, CTH, TOM1L1, GAS7, ZBTB16, CCDC80, CKS2, LGALS7, TGFB2, CORO1A, CSF3, ILK, MCAM, ITGB2, UBE2E2, LRP8, NIBAN1, WDCP, PTN, F3, MAP3K1, CRB3, MGAT5B

Column: oncotarget-07-34643.nxml--Unnamed_0
Caption: products are present in the extracellular space, the plasma membrane, and/or the nucleus (Table **5**)  Subcellular localization of genes in the HCP3LCC3 gene setST14GALNT3LIMK2CXADRDSC2CDH3CDH19LAD1ABLIM1S100A9S100A8CXCL16BMP7GRHL1VGLL1ELF5TMEM40
Genes (23): DSG2, KLKB1, PDGFD, LAMB3, EGFR, PRSS8, IGFBP7, MET, FLG, MST1, PLG, PLAU, MMP2, ST14, KDR, TEK, PLAUR, F2RL1, HGF, FN1, MMP3, HPN, CDCP1

Column: oncotarget-07-34643.nxml--HCP3
Genes (28): PCOLCE2, NFE2L3, PRDM1, ZBED2, SOX10, VGLL1, SNAI1, ELF5, FOSL1, CEBPB, PLAGL1, YBX1, FOXC1, BMAL2, MYC, ETV5, FOXD1, SOX9, ZNF521, NOTCH1, HMGA1, ETS1, GRHL1, TCF3, YBX3, ZNF532, HIF1A, HMGA2

Column: oncotarget-07-34643.nxml--Correlation_with_ST14_1
Genes (19): RUNX1, PBX1, SMAD3, LEF1, TSC22D3, PTGER3, MTA3, OVOL2, CREB3L1, TBX3, TSHZ1, ZHX2, SPDEF, GSC, TRPS1, ZBTB38, ESR1, MSX2, GRHL2

Column: oncotarget-07-34643.nxml--HCP3LCC3; oncotarget-07-34643.nxml--Gene_symbol
Genes (17): ST14, S100A8, CDH3, GRHL1, LAD1, ELF5, BMP7, CDH19, DSC2, LIMK2, CXCL16, CXADR, ABLIM1, GALNT3, VGLL1, S100A9, TMEM40

Column: oncotarget-07-34643.nxml--Unnamed_2
Genes (10): IL6ST, PHLDB2, NAV3, ZBTB38, SMAD3, SLC4A7, POLK, FGFR1, GALNT5, THBS1

Column: oncotarget-07-34643-s006.xlsx-Sheet1-LCC3
Caption: (HCC3, Table S4), were identified common in HCC1 and HCC2, while 228 genes (LCC3, **Table S5**)
Genes (226): EGF, CAMK2N1, BSPRY, MST1R, PLEKHF2, ZFP62, PRR5, KRT19, CDC50B, TACSTD2, TMC4, KRTCAP3, CLDN3, PLXNB1, PRKCH, PRXL2A, RAPGEF5, KRT15, ELF3, CA12, AP1M2, EHF, MPP7, LIMK2, TMEM45B, MAL2, EPB41L4B, CCNE2, CYP4X1, XBP1, EXPH5, KCNK1, S100A14, RBBP8NL, NECTIN2, DVL3, IRF6, PIK3R3, CLDN7, VAV3, GALNT3, VAMP8, RHOD, SYNE2, IRX4, SORL1, FGFR2, SHTN1, SERPINA3, LAMA5, CELSR2, PROM2, KLC3, F11R, PRSS8, SFN, MTUS1, ELF5, P2RY2, ABLIM1, LSR, CRB3, TMT1A, FXYD3, SPINT1, CTNNBIP1, FOXA1, ELL3, AGR2, ELMO3, NECTIN1, ST6GALNAC2, CELSR1, LRRC1, ICA1, IGSF9, SELENBP1, CDS1, GPD1L, RAB25, GLS2, NFYB, TMEM40, ERBB2, IVL, NECTIN4, PBX1, MISP, AKT1, CDH3, TSPAN15, SPAG1, PPM1D, ABCA12, SMPDL3B, INPP4B, STK16, AZGP1, MB, S100A9, JAG2, SSBP2, TPD52L1, BIK, SLC44A2, RLN2, ZHX2, KIF21A, KIAA0040, MGP, LLGL2, SERINC2, CAMK2B, MTA3, CDH19, MUC1, CRABP2, ANKRD22, TBC1D9, S100A8, PPL, PLS1, SH3YL1, NAT1, MSX2, ALDH6A1, IGFBP2, GSTM3, ANXA9, TGFB3, NEBL, TJP3, CDH1, OVOL2, BMP7, DSP, MYB, ENPP5, AR, TSPAN13, ITGB6, L2HGDH, WWC1, S100P, MAN1C1, PALMD, TMEM132A, CREB3L4, IGSF3, PTPN3, DDR1, OSR2, STAP2, MYO5C, CRIP2, FMOD, JUP, MLPH, FGFR3, DSC2, ANK3, PKP3, SPINT2, GRHL1, GRHL2, PATJ, KDF1, SPDEF, TMEM125, RET, GCA, PRRG4, ARSD, NHERF1, HOOK1, ZNF165, LAD1, EVPL, ERBB3, ARHGAP25, DNALI1, TRPS1, ESR1, SSH3, LMCD1, DHRS2, BAMBI, MAP7, CXCL16, SCNN1A, TSPAN1, CLDN4, EPB41L5, ARHGEF5, PREX1, TSC22D3, COBL, SH2D3A, MARVELD2, YBX2, APOD, LNX2, GATA3, MAGED2, PRSS22, THRSP, TPD52, ABAT, CXADR, CEBPA, SLC29A2, CEACAM6, EPN3, MYO5B, HID1, EPHA1, IGFBP5, ADIRF, PPM1L, ACOX2, VGLL1, ST14, TOM1L1, MAPK13, NOTCH3, EFNA1

Column: oncotarget-07-34643-s003.xlsx-Sheet1-HCP3
Caption: 4C: 252 HCP genes, named as HCP3, are positioned in both HCP1 and HCP2 (**Table S2**)
Genes (252): AMOTL1, ITGB4, SOAT1, CHST11, ROR1, IL1B, POLR3G, MMP9, GPM6B, FLNA, HMGA2, KRT17, PLA2G4A, CXADR, EPHA4, TNFRSF21, EPHB2, CYP26B1, CCDC82, IL1RAP, MSLN, FXYD5, GPX7, ZBED2, KRT6B, CA9, IGF2BP3, ADM, ADTRP, GAL, SOX10, GJB3, SIRPA, DSC2, YBX3, MALL, IFI16, DPH3, ITGB2, CXCL3, PERP, KRT7, LYN, ST14, DNAJB4, ANP32E, ABCC4, KRT5, MYO10, TRIM29, CSF2, TMEM40, S100A3, SCEL, WNT5B, TMEM45A, CDKN2C, CYP1B1, CSPG4, ARL4A, BMP2, UCHL1, KRT16, ICAM1, HS3ST1, PLS3, CGAS, CXCL1, BMP7, VCAM1, IL1R2, MAP7D3, ETV5, CLDN1, SFRP1, FGF2, NFE2L3, PCOLCE2, FADS1, BIN1, YBX1, FGFBP1, LTBP1, DSC3, HIF1A, CXCL8, FZD7, ELF5, CEBPB, MDFIC, ETS1, BCAT1, DAPK1, SMC5, EFNB1, CASP1, PTTG1, TCF3, PTGS2, PI3, NPR3, HSD17B2, PUM3, DKK1, LRP8, TNFAIP3, CCL2, MSN, HDAC9, NXN, CAMK4, GLS, DSG1, SLC7A5, FRMD4A, SLPI, IL6, LAMC2, SERPINE2, CLSPN, VSNL1, FXYD6, CHST2, GALNT3, SYK, CXCL2, TMEM158, CD83, CBR3, MOXD1, TTK, DNER, S100A2, ADGRF1, AKR1C1, SPDL1, CORO1A, FOXD1, IL32, CLIC4, ZNF521, SULT1B1, S100B, PLCB4, CTSV, VGLL1, NCF2, IL18, SLC6A15, ABLIM1, SOX9, FOSL1, CALD1, ANLN, SPSB1, ZNF532, GNAI1, OCA2, IFI30, GABRA5, EDN1, PTGFR, IL7R, DCBLD2, SERPINB7, NMU, SACS, RGMA, KRT81, RCAN1, SNAI1, MMP1, LRRC8C, APOBEC3B, RHBDF2, SERPINH1, KLK5, ACSL4, LIMK2, CTSZ, NDRG1, KLK7, ECHDC1, UPP1, MMP7, HMGA1, ANXA3, TUBB6, CCL20, PRNP, UBE2E2, GRHL1, ADARB1, TMEFF1, BIRC3, LAD1, KDELR3, GBP1, PAG1, SRD5A1, SOCS3, FPR1, LAMB3, RND3, CXCL16, BMAL2, KLK8, ANXA1, SRGN, ANKH, KLK10, MYC, MCAM, CIP2A, CPM, CCDC88A, DEPP1, S100A9, CDC42EP3, CIBAR1, STAC, CYB5R2, S100A8, FBXO32, NOTCH1, FOXC1, PRKCA, CDH19, TM4SF1, CEP170, MBP, COL9A1, MPZL2, DSG3, CDH3, TGFA, KRT6A, PLAGL1, FABP5, QKI, SERPINB2, ADORA2B, EGFR, TRAM2, PRDM1, LCN2, IFI44, PTX3, RGS2, PLAUR, ARHGAP26, SOD2
